Paper: PMC5354863
Gene lists read by software from the paper's tables and supplementary files (Rummagene). Names were converted to human gene symbols, whatever the organism studied; row order is not kept.

Column: oncotarget-08-4668.nxml--Gene_Symbol
Caption: that 62 genes were up-regulated and 73 genes were down-regulated by ≥ 2-fold in DU**1**  List of the top 10 up- and top 10 down-regulated genes in DU145-IRR compared to DU145-Parental cellsSEMA3EUCA1IGJPLAC8FBN1APBB1IPDPYDMATN2NRCAMLEPREL1BCHESCELNFIBNRG4TC2NHIST1H3GCDH1ZNF826PZNF320ZNF888
Genes (18): ZNF888, FBN1, ZNF320, NFIB, MATN2, APBB1IP, NRG4, BCHE, H3C8, P3H2, DPYD, CDH1, PLAC8, TC2N, SCEL, NRCAM, JCHAIN, SEMA3E
